Gene lists read by software from the paper's tables and supplementary files (Rummagene). Names were converted to human gene symbols, whatever the organism studied; row order is not kept.

Genes (24): CYP17A1 SPON2 SYCP3 ALDH8A1 LHCGR AMH ALDH1A1 CYP26B1 ADH1B FOXA2 HSD3B7 CYP1A1 HSD17B7 PIWIL1 DAZL CYP26C1 ALDH1L2 FSHR DHCR24 ALDH1A2 FGF8 STAR CYP3A4 KL
Column: jrd-61-123.nxml--Sample
Caption: differentially expressed in E15.5 chicken ovaries compared with E5.5 chicken ovaries are shown in **Table 2**  Information of meiosis-related genes differentially expressed in the ovaries at E15.5 compared with E5.5UpHSD17B7DHCR24ALDH1L2CYP17A1FSHRSTARSPON2AMHLHCGRPIWIL1SYCP3DAZLDownALDH1A1CYP1A1ALDH1A2CYP3A4CYP26C1CYP26B1ADH1BFGF8FOXA2KLHSD3B7ALDH8A1

Paper: PMC4410310
